Paper: PMC3580778
Source: Rummagene, which extracts columns of genes from supplementary tables. Genes are given as human symbols even where the study used another organism, and not in the table's order.

Column: CG-14-33.nxml--Genes
Caption: **2**  The Susceptibility Genetic Loci for Thyroid Diseases [by May-2012]PDE8BCAP2BLOC440389NR3C2MBIPNRG1DIRC3FOXE1NKX2-1CAPZBMAFC15orf33, FGF7HACE1RAPGEF5IntergenicHLA, DPB1HLA-BMUC21, C6orf15HLA, DRB1, DQA1, DQB1TSHRCD28, CTLA4RHOH, CHRNA9FCRL3RNASET2, FGFR1OPBACH2, MAP3K7ABOMHC
Genes (41): ANK1, AP3S2, ARAP1, BCL11A, CAPN10, CDKAL1, DUSP9, FTO, GLIS3, GRB14, HHEX, HMG20A, HMGA2, HNF1A, IGF2BP2, JAZF1, KCNJ11, KCNK16, KCNQ1, KLF14, MAEA, MTNR1B, NOTCH2, PEPD, PPARG, PRC1, PSMD6, PTPRD, SDHAF4, SLC30A8, SPRY2, SRR, ST6GAL1, TCF7L2, THADA, TP53INP1, VPS26A, WFS1, ZBED3, ZFAND3, ZFAND6

Column: CG-14-33.nxml--Gene_s
Genes (15): ABO, CAPZB, FCRL3, FOXE1, HACE1, HLA-B, HLA-C, MAF, MBIP, NKX2-1, NR3C2, NRG1, PDE8B, RAPGEF5, TSHR
